Source: Rummagene, which extracts columns of genes from supplementary tables. Genes are given as human symbols even where the study used another organism, and not in the table's order.

Genes (4): PC, PCSK5, PCSK7, PCSK9
Column: mmc1.docx-2-Year

Paper: PMC11214191
